Paper: PMC5657584
Source: Rummagene, which extracts columns of genes from supplementary tables. Genes are given as human symbols even where the study used another organism, and not in the table's order.

Column: v1.xml-Table_1-Relevant_Gene_s
Genes (11): CYP2D6, G6PD, UGT1A1, DPYD, SLCO1B1, CFTR, HLA-B, TPMT, CYP2C19, CYP3A5, IFNL3
